Paper: PMC9671132
Gene lists read by software from the paper's tables and supplementary files (Rummagene). Names were converted to human gene symbols, whatever the organism studied; row order is not kept.

Column: PAI-33-0-s001.xls-S4-Unnamed_2
Caption: months or ever was considered depending on the data available for each study (Tables **S1**)  Table S1‐16  Click here for additional data file
Genes (59): ARHGEF10L, ATP2B4, BTBD9, C16orf95, CCDC39, CDH12, CLMN, CORO1C, COTL1, CPB1, CTNND2, DYRK4, ETNK1, EXTL2, FOXO3, FRMD4A, GALNT9, GPC5, GPR20, HSPG2, IQSEC3, KBTBD8, KIF1C, LRFN5, LUZP2, LYPD6, MARCHF10, MUC5B, NRXN3, OSBPL10, PANK1, PCDH20, PCDH7, PCSK5, PDZRN3, PIK3CG, PLA2R1, PLCL1, PLEKHA2, PTPRM, RCC2, RFX6, RPH3AL, SLC35F3, SLIT3, SNRPN, SV2C, SYK, SYNE1, TMEM92, TRPS1, TTI2, WDR49, ZDHHC5, ZFAT, ZNF423, ZNF521, ZNF679, ZNF683

Column: PAI-33-0-s001.xls-S14-Unnamed_8
Caption: months or ever was considered depending on the data available for each study (Tables **S1**)  Table S1‐16  Click here for additional data file
Genes (5): EXTL2, IFIT5, KIF20B, LIPA, PANK1

Column: PAI-33-0-s001.xls-S16-Unnamed_2
Caption: months or ever was considered depending on the data available for each study (Tables **S1**)  Table S1‐16  Click here for additional data file
Genes (35): ADAM33, ADIPOQ, ADRB2, CD14, CD247, CDHR3, CEACAM3, CHI3L1, CLEC16A, CMTR1, CTNNA3, D2HGDH, DNASE1L3, EMSY, GATA3, GSDMB, HLA-DQB1, IKZF3, IL1R1, IL33, IL33R, IL4R, LY96, MUC5AC, RAD50, RORA, SCGB1A1, SERPINE1, SIGLEC1, SMAD3, STAT6, TGFB1, TSLP, VDR, WDR36
